Source: Rummagene, which extracts columns of genes from supplementary tables. Genes are given as human symbols even where the study used another organism, and not in the table's order.

Genes (63): ADSS2, AKR1C2, APRT, ARPC2, CBX3, CCNA1, CCNA2, CCNB1, CCNB2, CDK1, CDK2, CDKN1B, CPNE1, EEF2, EIF2B1, EIF3H, ENO1, ENO2, ESD, ETFA, ETFB, FABP5, GDI2, GNPDA1, HMGCS1, HNRNPC, IDH1, IDI1, ITPA, KRT17, KRT7, MTAP, NAMPT, NPM1, PCBP1, PDHA1, PDHB, PGAM1, PGM2, PIR, PPIA, PRPS1, PSAT1, PSMA1, PSMA2, PSMA3, PSMA4, PSMA6, PSMB1, PSMB2, PSMB3, PSMB4, PSMB5, RACK1, RCN1, SET, SPART, SRM, SSB, TPI1, TXNDC17, UBE2N, UBE2V2
Column: pone.0061444.s003.docx-0-Gene_namea
Caption: The protein names and gene symbols used in this network are listed in Supplementary **Table S2**  Protein names and abbreviations used in STRING network analysis. (DOCX)  Click here for additional data file

Genes (35): ADSS2, APRT, ARPC2, CBX3, CDK1, CPNE1, EEF2, EIF2B1, EIF3H, ENO1, ETFA, GDI2, HMGCS1, HNRNPC, IDH1, ITPA, KRT7, MTAP, NAMPT, NPM1, PCBP1, PDHA1, PGAM1, PIR, PPIA, PRPS1, PSAT1, PSMA6, RACK1, RCN1, SET, SSB, TPI1, TXNDC17, UBE2N
Column: pone.0061444.pdf-2-Unnamed_0

Paper: PMC3622599
